Paper: PMC4130659
Source: Rummagene, which extracts columns of genes from supplementary tables. Genes are given as human symbols even where the study used another organism, and not in the table's order.

Column: NIHMS57110-supplement-1.xlsx-Table_S1-Supplementary_Table_1_Screen_results_Values_shown_represent_the_fold_change_in_cell_biomass_as_determined_by_resorufin_fluorescence
Caption: the library together targeted 103 genes with putative roles in PI metabolism for KD (**Supplementary Table 1**)
Genes (103): AKT1, AKT2, AKT3, BPNT2, CDIPT, FAN1, GFPT1, INPP1, INPP4A, INPP4B, INPP5A, INPP5B, INPP5D, INPP5E, INPP5F, INPP5J, INPP5K, INPPL1, IP6K1, IP6K2, IP6K3, IPMK, IPPK, ITPK1, ITPKA, ITPKB, ITPKC, MARCKS, MTM1, MTMR1, MTMR10, MTMR11, MTMR12, MTMR14, MTMR2, MTMR3, MTMR4, MTMR6, MTMR7, MTMR8, MTMR9, MTOR, OCRL, OGA, OGT, PI4K2A, PI4K2B, PI4KA, PI4KB, PIK3C2A, PIK3C2B, PIK3C2G, PIK3C3, PIK3CA, PIK3CB, PIK3CD, PIK3CG, PIK3R1, PIK3R2, PIK3R3, PIK3R4, PIK3R5, PIK3R6, PIKFYVE, PIP4K2A, PIP4K2B, PIP4K2C, PIP4P1, PIP5K1A, PIP5K1B, PIP5K1C, PITPNA, PITPNM1, PITPNM2, PITPNM3, PLCB1, PLCB2, PLCB3, PLCB4, PLCD1, PLCD3, PLCD4, PLCE1, PLCG1, PLCG2, PLCH1, PLCH2, PLCZ1, PPIP5K1, PRKAA1, PRKAA2, PTEN, PTK2, PTPMT1, RICTOR, RPTOR, SBF1, SBF2, SMG1, SYNJ1, SYNJ2, TPTE, TPTE2

Column: NIHMS57110-supplement-1.xlsx-Table_S3-Supplementary_Table_3_Genes_up_or_down_regulated_by_Pip4k2a_KD_in_MLL-AF9_AML_cells_or_normal_KIT_BM_HSPCs_See_also_Figures_5g_h
Caption: the library together targeted 103 genes with putative roles in PI metabolism for KD (**Supplementary Table 1**)
Genes (272): A4GALT, ABCC6, ACOT2, ACR, ADAM11, ADAMTSL5, ADAT3, AGMAT, ANKLE1, ANKRD34B, APLN, APOA1, APOA4, ASF1B, ATP6V0E2, AVP, BNIP3L, BTF3L4, C1R, C1orf115, C20orf144, C2CD4B, C6orf15, CACNA2D2, CADM1, CAMK2N2, CAMP, CAV1, CCR10, CD163L1, CD164L2, CD177, CD226, CD248, CD300C, CD3E, CDKN1C, CEACAM1, CHI3L1, CHRM1, CHST14, CLDN14, CLDN4, CMKLR1, CNFN, COL17A1, COL20A1, CRB3, CRIP3, CTRC, CUL9, CXCR1, CYB561D1, CYGB, CYP2W1, DCSTAMP, DEFB103A, DEFB129, DLK2, DNAAF1, DNAAF5, DOCK1, EDN1, EDN2, EI24, EMILIN3, EMP2, EPPIN, FAM110D, FAM241B, FCRLB, FDX1, FGF4, FOXO4, FTMT, FXYD4, FZD10, GAS1, GDF7, GDNF, GGT5, GHSR, GIP, GJB5, GJC2, GKN1, GNG4, GPBAR1, GPR84, GTSF1L, GZMH, HGFAC, HLA-DRB1, HS3ST2, HSPA1A, HTRA4, IFNA1, IFNA14, IFNA2, IFNLR1, IGF2, ING2, INHBB, INSC, INSYN1, JAML, KCNC3, KCNE5, KCNH3, KCNK6, KLHL34, KRT81, KRTAP1-3, KRTAP12-2, KRTAP3-1, KRTAP4-6, KRTAP4-7, KRTAP4-9, KRTAP5-2, KRTAP5-3, LAMB2, LAMC3, LCN2, LDB3, LIMS2, LINGO4, LIPG, LMX1B, LRRC32, LRTM2, LTA, LTB4R, LTBP2, LTK, LY6D, MAGEA2, MFSD2B, MFSD6L, MGAT3, MIXL1, MMP14, MMP2, MOBP, MSC, MUC22, MYMK, MYOD1, MYOZ3, NDUFAB1, NEU3, NEU4, NHS, NIPAL4, NMNAT2, NPPB, NSL1, NXNL2, NXPH4, OLFM4, OR10C1, OR10S1, OR13J1, OR2H1, OR2T33, OR2T8, OR5C1, OR8B2, ORM1, OXT, PAQR6, PBLD, PCSK9, PDCD1LG2, PDIK1L, PENK, PGK1, PIP4K2A, PMP22, PPY, PRDM8, PRELP, PRLH, PROCR, PRR23A, PRRT3, PRSS2, PRSS22, PRSS8, PSORS1C2, PTGER2, PTH2, PYY, RASL10B, RBM24, REEP1, REEP2, REEP4, RFX8, RGMA, RGS16, RIMS3, RLN3, RNF125, RNF182, RNF222, RNF224, RPRML, RSAD1, RSPH6A, S100A7A, S100A9, SCML4, SERPINA1, SFXN2, SH2D6, SHD, SIGLEC10, SLC13A4, SLC13A5, SLC22A8, SLC28A1, SLC2A3, SLC36A2, SLC5A6, SLC60A1, SLC6A12, SLC7A10, SPAG4, SPRR1A, SSC4D, SSTR4, STRA6, SYNGR2, SYT11, TCEA1, TCHHL1, TESK2, TFF3, THSD1, TLR9, TMEM132A, TMEM132B, TMEM170A, TMEM213, TMEM218, TMEM270, TMEM79, TMEM88, TMEM91, TNFRSF4, TNFSF11, TOR1B, TPSG1, TRPT1, TSEN34, TSPAN11, TTBK2, TTC9B, UCK1, UQCRQ, VASH1, VCAM1, VWA1, WNT6, XIRP1, YJEFN3, ZDHHC12, ZDHHC23, ZNF296, ZNF629, ZNF775, ZSCAN30

Column: NIHMS57110-supplement-1.xlsx-Table_S3-Unnamed_1
Caption: the library together targeted 103 genes with putative roles in PI metabolism for KD (**Supplementary Table 1**)
Genes (734): ABCC2, ACADM, ACER3, ACOX1, ACTR6, ADAM17, ADGRE1, ADGRG1, ADGRL4, ADNP2, AGPAT4, AKT3, ALKBH6, ALS2, AMN1, ANAPC10, ANAPC4, ANGPT1, ANKMY2, ANKRA2, ANKRD12, ANKRD13C, ANKRD50, ANP32B, AOPEP, AP1S2, AP2M1, AP4S1, AP5M1, API5, APLP2, APOBEC1, APOO, APPL2, AQP9, ARHGAP18, ARHGAP24, ARHGAP35, ARID4B, ARL13B, ARL5A, ARL5B, ARMC10, ARMCX4, ARMCX5, AS3MT, ASAH1, ATAD5, ATP2B4, ATPSCKMT, ATXN1, ATXN2, BBX, BCAS1, BCL2, BCL9, BCR, BEX3, BIN2, BIRC2, BIRC3, BKGD, BMI1, BMPR2, BMX, BOD1L1, BORCS7, BPHL, BRAF, BRD10, BRI3, BRWD3, C16orf46, C2orf69, C3AR1, C3orf38, CACYBP, CALCOCO1, CAPN2, CASK, CASP8, CCDC122, CCDC149, CCDC18, CCDC47, CCDC77, CCDC90B, CCL17, CCL2, CCL7, CCND1, CCNG2, CCNT1, CCR1, CD180, CD200R1, CD244, CD27, CD302, CD34, CD69, CD9, CDC26, CDC27, CDC42BPA, CDC42SE2, CDH17, CDK13, CDKN2A, CDYL2, CENPC, CEP290, CEP72, CEP95, CERCAM, CGNL1, CHD3, CHD7, CHIC2, CHM, CHMP2B, CHN2, CILK1, CISD1, CKB, CKS2, CLEC10A, CLEC2D, CLEC4E, CLEC7A, CLPX, CNOT4, CNTLN, COG6, COLEC12, COP1, COPS5, COPZ2, CPA3, CPAP, CPT1A, CRIM1, CRYGA, CSNK1G3, CSTA, CTBS, CTDSPL2, CTR9, CTSO, CTSS, CUL4B, CUX1, CWF19L2, CYB5B, CYP11A1, CYP4F2, CYP4F3, CYRIA, CYSLTR1, CYTH1, CYTH3, DAB2, DAPP1, DBP, DCAF6, DCP1A, DCUN1D4, DDX10, DDX28, DDX50, DENND6A, DESI2, DHX36, DHX40, DIAPH2, DLD, DMTF1, DMXL1, DNAAF9, DNAJB14, DNAJB9, DNAJC1, DNAJC21, DNMT3A, DOCK10, DOCK11, DOP1B, DPY19L4, DTNB, DUSP6, DYNC1LI2, DYNLT3, DZIP3, EBAG9, ECE1, ECM1, EEA1, EEF2K, EFCAB7, EFR3A, EHD4, EID2, EIF2AK2, EIF4E3, ELOVL6, EMSY, ENSA, ERF, ERGIC3, ERLEC1, ESCO1, ETV5, EXOG, F11R, F7, FABP4, FAM114A1, FAM13B, FAM193A, FAM241A, FAM50A, FAM89B, FBXL17, FBXO11, FBXO25, FBXO31, FBXO36, FBXO4, FCGR3A, FECH, FEZ2, FGD6, FLNB, FLT3, FNDC3A, FUNDC1, FUT7, FYB1, GAL, GALNT6, GATA2, GBE1, GBP3, GDI2, GEM, GEMIN2, GIMAP6, GK, GLMN, GLT8D1, GLYAT, GNA12, GNAQ, GNPDA1, GNRH1, GOLGA3, GOLGA4, GPBP1, GPNMB, GPR137B, GPR141, GPR171, GPX4, GRAP, GRB2, GSK3A, GTF2A2, GTF2H2, GTF3C3, GTPBP8, GZF1, H2AC20, H3C15, HAAO, HABP4, HAL, HASPIN, HDC, HERPUD1, HEXIM1, HGF, HHEX, HINT3, HLA-DMA, HLA-DOA, HMGN3, HNRNPH2, HOMER3, HOOK1, HOXB9, HS3ST3B1, HSCB, HSD17B4, HYLS1, ICA1, ID2, IDUA, IFI27L2, IFT27, IFT57, IGF2BP3, IGFBP7, IL1R1, IL22RA2, INPP5E, INSL6, INTS8, IQCB1, IQGAP2, IRAK2, IRF2, ITGA1, ITGA6, ITGB5, JUN, KAT2B, KBTBD4, KCNE3, KCNJ9, KCTD1, KDM1A, KDM3A, KDM5B, KDM6A, KDM7A, KIF13A, KIF3A, KIFAP3, KIN, KIZ, KLF10, KLK3, KLK8, KMT2E, LAMC1, LARP1B, LARP4, LARP7, LAYN, LDB1, LHFPL2, LILRB4, LIX1L, LNPK, LPL, LPXN, LRRC25, LRRC42, LRRCC1, LRSAM1, LXN, LY96, LYNX1, MAGI3, MAN1A1, MAP3K1, MAP3K8, MAPDA, MARK4, MCCC2, MCTS1, MET, METRNL, METTL14, MFHAS1, MGA, MIA2, MINDY2, MISO1, MMP19, MMP8, MND1, MORN2, MPC2, MRPL27, MRPL47, MRPS17, MS4A2, MSL3, MTA3, MTCP1, MTERF3, MTRF1L, MUC13, MYEF2, MYL6B, MYLK, MYO9A, MYORG, MYSM1, N4BP2, NAA15, NAA16, NAIP, NARS2, NBEAL1, NCK1, NCK2, NDUFA12, NDUFAF2, NEDD4L, NEK1, NEK6, NEMF, NETO2, NFKBIL1, NFU1, NGLY1, NIP7, NKIRAS2, NOSTRIN, NPHP1, NRIP1, NSMAF, NT5DC1, NT5E, NTAN1, NUDT21, OAF, ODF2L, OGFRL1, OLR1, OTULINL, P2RX4, P2RY14, P3H1, PADI2, PAIP2, PANK1, PAPSS2, PARP14, PARP9, PARVB, PAXBP1, PCBD1, PCCA, PCGF1, PCGF2, PCGF3, PCMTD2, PCP4L1, PDCD5, PDK3, PDLIM1, PDLIM5, PDPN, PDRG1, PDS5A, PDSS2, PEX3, PEX7, PF4, PGGT1B, PGM2, PGM2L1, PHF21A, PHF7, PHTF2, PI4K2B, PIBF1, PIK3C2A, PIK3CA, PIK3R1, PIM2, PISD, PLCB4, PLD3, PLD6, PLEK, PLEKHA1, PLEKHA8, PLEKHF1, PLEKHH2, PLEKHO1, PLK2, PLOD1, PLS3, PNPLA8, POLG2, POLI, POLK, PPBP, PPIC, PPM1B, PPME1, PPP1R3B, PPP2R5E, PRAMEF8, PRCP, PRELID2, PRG3, PRKACA, PRKCA, PRKCZ, PRKD3, PRKRA, PRPF39, PRR15, PRRG2, PSIP1, PSRC1, PTGIR, PTMS, PTPN4, PTTG1IP, PVR, PYHIN1, RAB10, RAB12, RAB21, RABGAP1, RADX, RASA1, RASGRF2, RB1CC1, RBBP6, RBM26, RBM6, RBMX, RCN1, RDX, RERE, RETREG1, REV3L, RFTN1, RFX7, RGS2, RHOD, RHOQ, RIGI, RIPOR1, RLIG1, RMND5A, RNASE2, RND3, RNF114, RNF149, RNF2, RNGTT, RNPC3, ROCK1, ROM1, ROPN1L, RPA3, RPAP2, RPF2, RPL23A, RPL24, RPS6KA3, RSF1, RTP4, RWDD1, S1PR2, SARNP, SATB1, SCARB2, SCFD1, SCLT1, SDHAF4, SEC14L1, SEC23A, SEC61B, SELENOP, SENP7, SEPTIN11, SEPTIN6, SERINC5, SERPINB6, SESN1, SETX, SGO1, SH2D1B, SH3D19, SH3TC1, SLC13A3, SLC18A1, SLC25A40, SLC2A6, SLC30A7, SLC30A9, SLC41A2, SLC9A6, SLU7, SMOX, SMPD1, SNRK, SNX1, SNX10, SNX16, SNX29, SNX3, SPATA6, SPOPL, SPRY2, SRBD1, SRP14, SRSF3, SSBP2, SSH1, SSH2, STAM, STAP1, STAT4, STK17B, STRADB, STYX, SUFU, SUMO1, SUZ12, SYAP1, TACC1, TAF2, TANK, TASL, TBC1D1, TBC1D31, TBC1D7, TBC1D8B, TBCE, TENT2, TET2, TFDP2, TFE3, THAP2, THOC1, THTPA, THY1, TK2, TLE4, TLK1, TLK2, TLR6, TLR7, TMEM106B, TMEM184C, TMEM37, TMEM71, TMF1, TMSB10, TMT1A, TMX3, TNIK, TOGARAM1, TOM1L1, TOMM20L, TOP1, TOP2B, TPM4, TPP2, TRIM13, TRIM24, TRIM56, TRIM59, TRIP11, TRMT10A, TRMT11, TRPV2, TSC22D1, TSG101, TSPAN13, TSPAN17, TTC21B, TTC3, TTC32, TUSC3, TUT4, TWSG1, UBASH3B, UBC, UBE2V1, UBE3B, UBE3C, UBN2, UBR2, UBTD2, UBXN7, UPF2, UPF3A, USP11, USP18, USP25, USP6NL, VASN, VAV3, VDAC3, VDR, VOPP1, VPS13A, VPS41, VPS45, VPS72, VWA5A, WBP4, WDFY3, WDR44, WLS, XAF1, XRN1, YPEL2, ZBTB10, ZBTB7A, ZC2HC1A, ZC3H7B, ZC3H8, ZCCHC10, ZCCHC2, ZFAND6, ZFP62, ZMAT3, ZMYM2, ZMYM4, ZMYM5, ZNF157, ZNF160, ZNF260, ZNF266, ZNF280D, ZNF317, ZNF326, ZNF346, ZNF518A, ZNF592, ZNF606, ZNF638, ZNF644, ZNF654, ZNF668, ZNF799, ZNF800, ZNF813, ZNF865, ZNF99, ZNG1A, ZSWIM6

Column: NIHMS57110-supplement-1.xlsx-Table_S3-Unnamed_2
Caption: the library together targeted 103 genes with putative roles in PI metabolism for KD (**Supplementary Table 1**)
Genes (169): A4GALT, ABCB6, ABCC1, ACHE, ACP5, ADAT2, ADGRL2, AHNAK2, AK4, ALDH1A1, ARG1, ATP6V0D2, ATP8B2, B3GALT6, BHLHA15, C1QA, C1QB, C1QC, C1orf52, C3AR1, CAV1, CCDC116, CCDC80, CCR5, CD1D, CD27, CD36, CDC42BPA, CDC42BPB, CFAP298, CGNL1, CHCHD4, CLDN20, CLEC1B, CLU, CREG1, CTSL, DAG1, DDX51, DIO2, DNMT3B, DSG1, DUSP4, EDNRB, EI24, EPB41L1, ERCC8, FABP4, FADS2, FAM91A1, FN1, GAA, GASK1B, GFRA2, GP1BA, GP5, GP9, GPR68, GSTA3, GSTM2, GUCY1A1, H4C1, HASPIN, HIGD2A, HMOX1, HNRNPF, HOXA7, HOXA9, IFI30, IGF1, IL6ST, IPO13, ITGA4, ITGA6, ITGB5, JAG1, KAZALD1, KLF9, KRTAP4-9, LENG9, LGMN, LIPA, LTBP1, LY86, MAFB, MC5R, MCOLN2, ME1, MET, MFHAS1, MFSD2B, MMP19, MMRN1, MPEG1, MPL, MRC1, MYO1B, MYORG, NAAA, NAMPT, NAV2, NLGN2, NME7, NPY, NQO1, NR1D1, NRGN, NRP1, P2RY2, PDPN, PDZK1IP1, PEG10, PF4, PGAP1, PIP4K2A, PLA2G7, PLD6, PLPP3, PON3, PPBP, PPFIA1, PTCHD1, PTGR1, RBM47, RBPMS2, RCOR2, RFTN1, RIDA, RNASE2, RNF128, RNF217, RPUSD2, SDC1, SEC14L2, SELP, SERPINE1, SERPINE2, SF3B4, SLC14A1, SLC24A5, SLC35D3, SLC36A2, SLC39A10, SLC6A4, SLC7A11, SLC7A2, SMS, SORD, SPHK1, SRGAP3, SRXN1, STX2, TANC2, TIMP3, TMEM106A, TNP2, TRIM32, TSSC4, TTLL1, TUT4, UCHL1, UCN, UPRT, URB1, VCAN, VLDLR, ZDHHC15, ZFP14, ZSCAN22

Column: NIHMS57110-supplement-1.xlsx-Table_S3-Unnamed_3
Caption: the library together targeted 103 genes with putative roles in PI metabolism for KD (**Supplementary Table 1**)
Genes (132): ABCA13, ACTR6, ADAT3, ADHFE1, AKAP10, ANGPTL4, APOC2, ARG2, ARHGEF3, B3GNT2, BANK1, BMPR1A, BTG2, CALCRL, CCDC122, CCNO, CDC42EP2, CDKN3, CHURC1, CLEC12A, COA4, COP1, CRYGA, CSF3R, CTDSP2, CXCL10, DBNDD1, DCAF5, DDIT3, DDT, DHRS9, DHX58, DUSP22, EBI3, EDN1, EIF4E1B, ERP27, FAH, FBXO25, FCER1A, FCN1, FPR1, G0S2, GPR55, GPR84, HCST, HDC, HLA-DOA, HLX, ICOSLG, IFI27L2, IFNLR1, IGSF6, IL10RA, IL1A, IL1B, IL36R, INPP1, KPNA2, LY6G5B, MACIR, MAP4K2, MED31, MEFV, MMD, MOB3C, MPC2, MRPL33, MTERF2, N4BP2L1, NADK, NAP1L1, NDUFB2, NEDD9, NFKB2, NICOL1, OAS2, OLFM4, ORC4, P2RX3, PADI4, PCMTD1, PDE7B, PHLDA3, PPARG, PPP1CC, PRM2, PRPSAP2, PRRX2, PSD, PSMF1, PTGS2, RBPMS, RELB, RGMA, RMDN1, RTP4, SCRG1, SEC61B, SESN2, SH3D19, SIGLEC8, SKP1, SLC39A4, SMPDL3B, SNRPC, SPACA9, SRCAP, ST8SIA1, STYX, TAF13, TAGAP, TCAF1, TCEA1, THY1, TMEM156, TNFRSF13C, TNFSF4, TNFSF8, TSC22D1, TSEN34, UBE2T, USP18, VCAM1, XAF1, XKR5, ZNF629, ZNF689, ZNF750, ZNF761, ZNF878, ZNHIT3
